Paper: PMC8440637
Gene lists read by software from the paper's tables and supplementary files (Rummagene). Names were converted to human gene symbols, whatever the organism studied; row order is not kept.

Column: 41598_2021_Article_97366.nxml--Symbol
Caption: these genes to those previously identified in IBD genome-wide association21, expression quantitative trait loci (eQTL)22,2**3**  Meta-analysis DEG previously identified as IBD susceptibility genes (either by GWAS or eQTL)CXCL5NFKBIZPTPRCMUC1SLAMF8OSMRPLCG2CCR2NCF4GPR65HLA-DQA1RSPO3RASGRP1PRKCBMAP3K8STAT4ITGALSTAT3IL18R1CPEB4NR5A2NXPE1SLC22A4PGAP3SLC22A23NXPE4SLC22A5
Genes (20): PCK1 AQP8 GUCA2B ANPEP DUOX2 REG3A MMP7 MMP9 CXCL8 MMP3 CHI3L1 DUOXA2 PI3 TRPM6 CHP2 HMGCS2 LCN2 UGT2A3 CLDN8 ADH1C

Column: 41598_2021_Article_97366.nxml--Gene
Genes (27): GPR65 RSPO3 SLC22A23 MUC1 SLC22A5 NFKBIZ NXPE1 IL18R1 STAT3 CCR2 CPEB4 PGAP3 PTPRC SLAMF8 STAT4 NCF4 OSMR ITGAL CXCL5 NR5A2 PLCG2 PRKCB RASGRP1 NXPE4 HLA-DQA1 MAP3K8 SLC22A4

Column: 41598_2021_97366_MOESM1_ESM.csv--Supplemental_Table_1-_Linggi_et_al_2020-TBD
Caption: Supplementary Information 1
Genes (1469): DNAI4 S1PR3 RASGRP1 CCL22 AKAP19 INPP5J GIMAP8 GUCY2C NCOA7 MGP PPP1R14C TMEM37 IHH PRRX1 FBXO6 ORAI2 CFI SLC6A14 TCL1A ANO5 DMBT1 TMEM158 FGR GIMAP5 ADAM9 ARHGAP9 AQP7 TLR1 SLC23A3 SPATS2 KRT7 HSH2D CTSL ADAM12 PLS3 MS4A12 KLF2 CNNM4 CAMK2N1 RPS6KA2 FCN3 CMTM4 CSF2RB RETNLB DEFB4A GNAI2 MICB CD177 VDR CH25H ERRFI1 VIPR1 DEPDC7 CLYBL GZMB HNF4G HYAL1 CFTR NECTIN3 SLC11A1 PPP1R18 CLMP SERPINB7 BEST4 SLC6A20 MAP4K1 GOLT1A ZNF575 TNFRSF17 VWF B3GNT8 TRPM6 ANKRD22 MT1M P2RY13 CXCL9 KCNN3 ACKR4 CTDSPL PDCD4 TCN1 RNF213 AQP11 RAVER2 FUT8 RHOH TTYH3 TIMP1 MUC1 TMEM171 CNGA1 VSNL1 CDK3 PTGR1 BTBD3 ATP8A1 ATP11A HLA-DRB5 PLEKHA6 HOXA5 SDR16C5 CHST11 ENTREP2 MACIR TMEM98 KLK11 TMC6 TLR8 MX2 UNC5CL WARS1 XK SMPDL3A LOX RSPO3 CYBB RAB30 CD38 CLDN23 P3H1 GUCY1B1 LPCAT3 CD44 LUM SELPLG UCP2 PODXL OAF LRRK2 BEST2 IL6 ANXA3 IFI30 SYTL2 MASP1 ACOX2 UGDH SEC11C GUCY1A1 SLAMF7 TFCP2L1 ROBO1 IL2RA MADCAM1 NGEF TM4SF1 USP30 CTSB CLIC2 GBA3 AKR1B10 KCNJ2 PTGES CTSK PMEPA1 PKIB ANGPT2 GMPR NFKBIZ SERPINE1 MYEOV NPTX2 NXPE1 OLFM1 FRMD1 APPL2 TWIST1 SMIM14 FYN CST7 NAT2 LYZ STAT3 F2RL2 CDH11 MCTP1 IP6K2 CHP2 ICAM2 SLC1A4 CEBPD MUC20 SLFN5 SERPINF1 SOWAHA CLEC4E GBP2 BUB1 COL18A1 IL15RA TDO2 CPA3 PHLPP2 CATSPERB CARD16 FAM162A SLC22A5 VAV3 FPR2 CYYR1 ASB13 TNFAIP6 EHD3 MRPS25 ARHGEF6 SLC7A11 MSI2 MARVELD3 TCIM MT1H ACADS BST2 ACOX1 CAV1 SCGB2A1 C1R GIMAP4 SRD5A3 CHI3L1 RGS2 CXCL1 MCUB MEP1A COL4A2 ALDH5A1 MAML3 CEP55 STAT1 PLVAP PRKG2 LILRA3 CIITA TSC22D3 PARP14 FFAR2 LIPG LTBP2 PRR5L FCMR MTHFD2 CDC25B SEMA4A ARHGAP44 TLE2 RDH5 SERF1A SLC5A1 APOL1 PPARGC1A UGT1A1 RECQL CMTM7 CCDC69 SULF1 SH2D3C SPIRE2 SRGN CLDN15 SLC41A1 ST3GAL5 SLC28A3 SEMA6A EMP3 CIMAP1B ADH1A NTPCR TGFBI SRPX2 CTSE SLA NOTCH3 RGCC LGALS1 MT1X CYSLTR1 TIE1 SOSTDC1 DOCK8 FGFR2 MT1G ENPP1 FCRL5 ESPN APOL2 GLIPR1 CHMP4B PGAP3 PTAFR SLC3A1 TMEM45A ZNF57 TYROBP CCR2 ARPC1B TMT1A ALKAL2 TNC AP3S2 SLC26A3 PTPRF ATP23 MOB3B DRAM1 CKAP2 HLA-DRB1 SH3PXD2B STRADB PEA15 SRI PALM2AKAP2 ENG ATP8B2 PDHA1 UGP2 ADGRL4 CD180 VSIG2 EFNA5 TRIM36 SLC25A34 SLC1A1 BATF2 PTPN7 COBL TLN2 ALDH18A1 CD34 GSTM4 LRRC75A ZBTB7C TCF4 LY96 MT1F NR5A2 C1orf115 FOXQ1 GALNT12 RNF183 FXYD5 FOXP2 ERLEC1 FCGR2A OAS2 CYTIP PTPRM MTMR11 SLC16A9 RPL22L1 PAQR8 TFF1 NAMPT TCEA3 KLK1 AFG3L2 PRAG1 CCL24 SLC38A4 DCN DEFA5 GBP1 DNAJC10 CXCL6 CASP4 IL7R SPP1 PLEK TAP2 NCF2 RUNDC3B RND1 SLC15A3 NUDT7 TNFRSF12A CYRIA HLA-DOB SLC39A5 FKBP11 CHRDL2 MB RPS6KA6 COL3A1 NRG1 HHEX TSPAN7 KCNJ15 STC1 NOS2 CLDN8 BSG TSPAN11 UGT2A3 MMP1 SETD9 ACOT11 CHI3L2 KCNK5 TLR2 PILRA SLC39A4 HLA-DQA1 MMRN2 LPCAT1 PECAM1 PPP1R36 IL18R1 NCF4 GHR SORD SULT1A2 SAA4 CA4 CD55 MT1E LRRC19 GUCA2B AGT NDRG2 KLHL5 PLEKHS1 TMEM170A ACAT1 ABCB1 C3 CPA6 MAST2 MOCS1 ADGRE2 C4BPB UGT1A8 PAPPA VEGFC ELMO1 AQP8 IMPA2 ACSL1 EGR1 COL15A1 ATPAF1 BCAT1 KLHL29 TINAG STBD1 CHAD PIGZ PCDH20 C5AR1 F3 GPR65 SLAMF6 FXYD3 ACAA2 RAMP3 STAT4 NEDD4L CCDC3 CRIP2 NPY PEX11A FDCSP KCNE3 LATS2 AGTRAP P2RY1 CXCL5 TM4SF5 C4BPA TACSTD2 ENPP2 CDC14A PDIA5 MMP2 PDK2 HHLA2 CRACD GRK5 TRIM22 COL6A3 CASP5 EPB41L4B ZDHHC23 GNG11 SAMD9L TGM2 SH3BGRL2 LCP1 DYRK2 SYTL1 TMEM63C SLC16A14 SPARC IL1B CENPV ARL4C C9orf152 FSTL1 CCL4 EDN1 CROT DYSF TPM4 VWA1 IL33 HLA-DQB1 CRELD2 NR1I2 S100A9 FILIP1L TMEM72 CA12 KRT6A AEBP1 HPGD STX3 CEP128 ADH6 FGF9 GUCA1B IL1R1 CHPT1 B9D1 TMC5 MEP1B PIM3 LMCD1 DAPP1 APLNR SEPTIN6 PMP22 NXPE4 RAB17 HM13 GREM1 SSTR1 CYP2S1 ME3 LPIN1 MAGI1 STOM CSF3R JAK3 SPOCK2 PRDX4 EPB41L5 FADS1 STS ARHGAP15 PTP4A3 CCNJL CLU COL5A2 ERBB3 AIF1 LILRB1 TMC4 TUBB6 SLC22A4 MYO1F PLA2G12B TRIB2 CALCRL HSD17B2 PKM NQO2 DSG3 CCN4 SUCLG2 HLA-DMB NAAA NCKAP1L ADAMTS9 TMEM38B CKB GPCPD1 ERO1A GBP4 CHN2 SERPING1 SESTD1 MYO1A S100A8 NR1H4 VCAM1 ZEB1 PCSK1 GABRA2 CALU CA2 SELL HCAR3 MS4A8 SRM LILRB2 CD79A XBP1 KDR TICAM2 CBFB LCN2 HAVCR1 CHRNA1 ADAM19 CPVL MLKL WNT5A HNMT SLC36A1 G0S2 CYTH4 CCL18 CLEC7A MPC2 DTX4 BGN MMP28 GIMAP6 PAPSS1 HSP90B1 CAV2 SLC22A23 S100A12 HTRA1 PXMP2 SFRP2 RGS18 AK3 PDPN YBX2 DDAH2 IGFBP7 CCR7 MMP3 ELL2 MIER3 RTEL1 DDIT4 THBS2 SMOX PHYH HCK BANK1 NHSL1 ZC3H12A KYNU SLPI ZSWIM5 RIPOR3 CTSC FSCN1 ZFP3 PDK1 DERL3 SERPINI1 AQP9 CXCL10 OSMR MXI1 SPINT1 ASAP3 HSPB3 GRAMD2B PRKCH TPH1 B4GALNT2 CD80 PTGS2 ITGA8 CD52 ETFDH IL24 MANF RAB40B NHERF1 CD82 BASP1 CA7 TPST2 ENPP3 XPNPEP2 ARHGEF3 BIRC3 SLCO1B3 SLC16A4 CES2 SHCBP1 IER3 CRAT PRAP1 COL7A1 DISP2 CFB CTLA4 CD79B RIPK2 MEOX1 BCL2L15 HSPA13 IGSF9 SEC14L1 H2AC18 GPD1L SEC24D PREX1 AKIRIN2 ADAMTS1 AIFM3 ANKRD9 GBP5 FBN1 IQGAP2 PPARG DENND5A LILRB4 BNIP3 SRGAP2C ZBTB10 TRABD2A MXRA5 EGFL6 LDHD SERPINA3 ALDH1A2 GALNT2 CORO1A TM4SF18 CD300A ART3 APBB1IP GPR137B GMFG SIRPA DHRS11 CPXM1 IL27RA REG4 AKAP1 GIPC2 TCIRG1 CYP4F2 GULP1 ADA2 PTGDR EFNA1 HLA-DMA ARHGAP29 ACKR1 SLC17A9 FABP1 NR4A3 SGMS1 C11orf96 PI3 PARP9 CADM1 ADGRG6 TMEM165 ENDOD1 NPY1R SLC13A2 TRIM40 IL1R2 BACE2 CTSH C1orf210 MZB1 HEG1 ABAT IFI44 GABRP FCGR2B CPM CMBL PRDX6 PRKCB PLAU VNN2 ITGA2 MUC5B TMTC1 FMO4 PGM3 SLC6A19 AZGP1 FMO5 LOXL2 TTLL6 TNFRSF11B AIM2 CXCL11 ADGRF1 PDZK1 DOK3 SOD2 TRPM4 KLF7 LAMP3 ISG15 COL1A2 A1CF LTB AGPAT4 UGT1A9 LDB2 C2 TIFA CDHR1 APOL3 PSAT1 CHST2 BTK PLA2G12A MEI1 SPINK4 TNFAIP8 ASAP1 LOXL1 CD163 ACVR1C JAK2 CXCL2 RIPOR2 FPR1 SCD FCER1G MYO15B NCF1 LEF1 PITPNC1 ACSS2 ZBP1 KLHL6 SPON2 PANK1 ARFGAP3 CD27 GPA33 SLC7A5 CREB3L2 CCL20 FAM20C ABCG2 SATB2 LRP8 ANGPTL4 C3AR1 BTN3A1 SPON1 NID1 CD74 CASP10 AKAP7 ABCB11 TNFRSF6B ETNK1 CEP170 SLC23A1 RMDN2 RHOU CD84 DOCK11 C5orf63 SP140 BMAL2 TMEM154 RGS5 GNA11 IGSF3 ARHGDIB EIF5A2 VSIG10 THEMIS2 ASS1 GRHL1 DOCK2 GXYLT2 DPP10 CWH43 HRCT1 MMP10 CES3 SEMA6D PSMB9 TXNDC5 EXPH5 GPR183 ADH1C L1TD1 DEFB1 ALOX5 PIK3AP1 APOBEC3B DUOX2 SCIN GNLY CBR3 GPX8 CXADR LBH WIPF1 TENT5C TP53INP2 TMEM220 NLN S100P LPGAT1 RNF128 SAMHD1 ENTPD5 HSD3B2 THRB OLFML2B PPM1K CXCR2 VSIG1 SOCS3 SERPINB9 PAQR5 C2CD4A SERPINA1 MCOLN2 PTPN21 TBXAS1 TIMP2 BDH1 ZG16 GNA15 SPNS2 MAP3K8 MUC4 CDH3 TEK BLVRA CASP1 CDKN2B CD2 PDE4B CIPC ISG20 SLC51A FAHD1 LILRB3 CYP2J2 ITGAL MME AMN CEMIP ADM TXNDC15 CCN1 PAPLN TRAM2 PLA2G2A HLA-DPA1 BHLHE40 TRAF3IP3 SLC35G1 COL5A1 RBPMS C1S P2RX5 HSPA6 ATP2B1 TESC PXDN IFITM3 MCAM SP110 HCLS1 SPARCL1 SAMD13 CD19 GLCCI1 EPHX2 RBKS CLEC4A CD72 VLDLR IGSF6 P2RY8 ITGB2 KLHL8 PITX2 MAPRE3 CXCL8 MAMDC2 QSOX1 LRRN2 BTN3A3 LAMC1 SNCAIP DNAJB9 ICOS TRIM29 RUNX3 SECTM1 PAG1 EIF4EBP2 ARHGAP30 TGFB1 MPP7 SNX10 S100A11 LPL CYP27A1 CD86 SLC9A2 AMT GIMAP7 OSBPL3 CCL19 PCK1 GJC1 BCAT2 PLEKHG6 LYN FLI1 TMEM163 SLC2A3 SPINK5 KRT6B CA1 SNX30 DEGS1 ACVR2A OCLN IGFBP5 AHCYL2 ME1 ANXA5 ARRDC4 IFITM2 FCGRT SLC43A3 SCUBE2 NR3C2 DEFA6 GDPD2 ANPEP APOBEC3G SEC24A SH3BP5 IL1A ABCA12 PMM1 ZNRF3 PFKFB3 ALDH1L2 PDE8A NHERF4 RAB31 NIPAL1 MYH10 PLOD1 GPX7 HIF1A CAVIN3 PLXNA1 CD274 MMRN1 SERPINE2 ILDR1 PIK3R3 FCRL3 IKZF1 PFKP SSR3 APIP CCL11 IFI6 OXR1 HSDL2 CPEB4 EDIL3 CCL21 ANXA6 FGFR3 SLC25A23 ST8SIA4 IKZF3 CXCR4 ALPL SLC6A6 SLC7A7 ADIRF CRYL1 COL1A1 NXPE3 ELK3 CEACAM7 TDP2 EAF2 TMED6 CLCN2 ACSF2 VIM LST1 SEMA4D PLA2G7 SSR4 C6orf136 RASSF5 IRAK3 ETV7 PROK2 ANXA1 TNFRSF9 CCL2 NR4A2 OSM ZCCHC14 CCR1 SLC44A1 ANK3 PRDM1 TST FZD5 CHN1 SERPINB8 CYCS CLDN2 MYLIP NAPEPLD REG1A SLC25A37 DUOXA2 TMEM92 CLDN1 IKBIP CPEB3 SUGCT RAB8B CD93 SEMA5A ACSL4 PDE6A TYMP GPR160 PHLDA1 THBS1 MT1HL1 FERMT2 ITGA5 NTRK2 TNFAIP2 TRIM69 SASH3 CNTFR EDNRA STEAP4 CXCL13 SSR1 ZNF91 SLC19A3 CAVIN1 VNN1 PDGFRB PPP1R16B CD53 PLCE1 PRR15 GPR176 RAB11FIP1 OLFM4 RETSAT FRZB CD37 SGK2 GLRX ADAMTS5 PLCG2 DUSP10 HSD11B1 THBD OVOL1 LAMA4 CNKSR3 TMCC3 SCN9A TNFRSF1B CSGALNACT2 SPAG4 SELP TSHZ1 HEPACAM2 OVOL2 HLA-DRA LRPPRC LEAP2 PKDCC DPY19L1 REG3A OPN3 WSCD1 TFPI2 SELE HOXA3 GEM SLC17A4 EDN3 SLC20A2 MSN PDE3A STAP2 INSC LAMC2 CHST15 CALD1 TNIP3 FCGR3B PRXL2A COL12A1 NEURL1B MTCL1 SULT1A1 PLAAT4 TEX11 SELENOM KLK10 LRRC31 ECSCR GLT8D2 MAFF CEBPB PLAAT3 RMND5A MYDGF NUAK2 ANGPTL2 VCAN REG1B MGAT4B RALGPS1 LDLRAD3 TMEM177 MMP7 BTNL3 APCDD1 COL6A1 HSD17B11 CYP2B6 IFIT3 IL1RN CSGALNACT1 PGM2L1 CTHRC1 CR2 BCL6 MS4A1 SLC16A1 BCL2A1 MMP12 IL21R CR1 SLC51B PLA1A NBPF1 ACP3 OTC PRR16 DPP4 NHEJ1 PLEKHH1 PPID AKR1B1 PBLD TAP1 RGS1 SNX20 FCGR1A SPCS3 PIM2 INPP5D AREG CD40 ST6GAL2 SERPINB3 GFUS CAPN13 HAPLN3 ICAM1 NMT2 PRLR NT5DC2 IGDCC4 PDK4 RHOJ ADD3 SELENBP1 RRAS2 ALDOB HMGCS2 RRM2 STING1 ADAMTS2 SERF1B SPMIP4 ABCA8 ASPHD2 PLCD1 RFTN1 TLCD4 DPYSL3 ARHGAP25 COL4A1 THY1 IRF4 RASGRP3 PAX5 IL10RA HGF SAA2 ACADM STARD10 INHBA GLB1L2 TAGAP PLXNC1 TSPAN6 SLCO4A1 CLEC2B QKI LGALS2 PCOLCE SEC22C DUSP4 ECM1 SLAMF8 SDF2L1 TMT1B PI15 TUBAL3 MYO1D SLC26A2 RILPL2 CNNM2 ASRGL1 CNTN3 TRHDE TMEM204 CYP3A4 RASSF2 PALMD ENTPD1 AMACR KDELR3 IFITM1 EVI2A PCDH17 OSBPL8 LY6E GRINA PDIA4 HNF4A BMP3 VIL1 GZMK SOCS1 SLC4A11 FAP HSD11B2 PNLIPRP2 PDZK1IP1 RAPGEFL1 SAMSN1 LCP2 F2R PTPRR CDX2 PTPRC DSE PADI2 PPP2R3A SCNN1B EYA2 SERPINB5 CSRP2 FCN1 TPK1 PLCD3 EBF1 LTF ZNF704 RGS4 IDO1 IRF1 RHOQ DDC ITPKA RAB34 GJA1 CPT1A XDH FAIM2 EPHA2 ITGAX TREM1 EPSTI1 KBTBD11 LAX1 GCNT2 CYP4X1 COL8A1 ANKRD44 IFI16 SMAP2 CDH5 ADGRF5 CPT2 LAIR2 ISX COL6A2 FTH1 LANCL3 VSTM2A BRINP3 MAOA KMO S100A7 MMP9 PNOC C1orf54 PTPRO SLC30A10 NUCB2 ADA RBMS1 CNTN4 FEZ1 NAALADL1 IFNAR2 TIMP3 PANK3 SBNO2 LAPTM5 S100A4 PLAUR HMGA2 ABCC1 PIK3CD RAC2 EVI2B SLAMF1 IL23A ELOVL5 ST3GAL1 KLK6 PSD3 TTC9 KCND3 HIGD1A CCL3 SLFN11 CARD6 MNDA NNMT PLEKHO1 IL13RA2 UBD SLC4A4 POU2AF1 TFPI TNFSF13B CHKA ZG16B PTGDS UBE2L6 CDHR5 CYP4F12 OSBPL1A XAF1
